Paper: PMC11025218
Gene lists read by software from the paper's tables and supplementary files (Rummagene). Names were converted to human gene symbols, whatever the organism studied; row order is not kept.

Column: 13048_2024_1394_MOESM1_ESM.docx-1-Gene_name
Genes (204): ACSL5, ACTN2, ADAR, ADGRL1, ADHFE1, AHR, AIF1, AKIRIN1, APOC1, ARHGAP26, ARMC3, ARNT2, ATP5F1B, ATP7B, B3GNT3, BCAT1, BFSP1, BMP7, C1QC, CA12, CASP4, CBR3, CD1C, CDH18, CEMIP, CEP19, CHRM2, CHUK, CIITA, CKMT1A, CLUL1, COMTD1, CPNE4, CPXM1, CRACD, CRK, CRYAB, CSTA, CTNNA2, CTNNBL1, CTSO, CXCL1, CXCL2, CYP39A1, DDIT4L, DEFB1, DEPTOR, DIRAS3, DNAH2, DSC3, EML1, ESM1, EYA4, FADS1, FAM3D, FBLN2, FBXO32, FHAD1, FOLH1, FREM1, FSCN1, FXYD6, GABRE, GALNT17, GBP4, GDF11, GDPD2, GDPD5, GID8, GMFG, GNLY, GPHB5, GRAMD1C, GRN, GSPT1, HAVCR2, HLA-DRA, HNMT, HNRNPD, HPN, HRH1, IFNE, IGFBP2, IGSF9, IL15RA, IL18, IL18RAP, IL1A, IL27, INKA1, KCNH3, KCNJ12, KCNN3, KCNS1, KDM1A, KLRB1, KLRF1, KRT4, KRTCAP3, LEAP2, LGR5, LRRC43, LRRC73, LRRC75A, LRRC75B, LRRIQ1, LSM14B, LY75, LYPD2, LYPLA2, LYSMD2, MATCAP2, MILR1, MINPP1, MRFAP1, MS4A6A, MST1R, MVB12B, MYBL2, MYCL, NACAD, NAP1L2, NAP1L3, NBEAL1, NCOA6, NECTIN3, NME8, NMRK1, NPAS3, NXNL2, OSR2, PAM, PANK1, PCOLCE2, PDE1A, PEMT, PIGT, PIGU, PIP4K2C, PKIB, PLAAT4, PLEKHB1, PLEKHS1, PNMA1, POU2AF1, PPP4R1, PRRG4, PSMB10, PTPRC, RAB17, RALGAPB, RAMP1, RBM38, RPN2, RPS18, RPSA, SAA4, SALL2, SCAMP3, SCML1, SEMA3E, SERPINB1, SGMS1, SKAP1, SLC10A4, SLC35H1, SLC39A7, SMARCB1, SNCG, SNRPN, SNX17, SOX4, SPAG6, SPATS2, SPMIP8, ST6GALNAC3, STK33, STRC, TACSTD2, TGIF2, TIPE2, TM4SF4, TMC5, TMEM40, TMEM45A, TNFAIP8, TNFSF10, TNFSF13B, TOMM34, TPBG, TRAT1, TRPM8, TSR1, TTYH1, TVP23B, TXNRD1, UCP1, VWA5A, XXYLT1, ZCCHC12, ZNF286A, ZNF423, ZNF502, ZNF594
